Source: Rummagene, which extracts columns of genes from supplementary tables. Genes are given as human symbols even where the study used another organism, and not in the table's order.

Genes (1108): AAK1 ABAT ABCA1 ABCA13 ABCC2 ABCG1 ABHD3 ABI3BP ABLIM1 ABTB2 ABTB3 ACER3 ACLY ACOX3 ACOXL ACTN1 ACVR1 ACYP2 ADAM12 ADAM32 ADAMTS17 ADD2 ADGRA3 ADGRB3 ADGRD1 ADGRD2 ADGRV1 ADNP ADORA2A AFAP1 AFF2 AFG2A AGBL2 AGBL4 AHCYL2 AKR1D1 ALDH3A1 ALDH3B1 ALG1 AMOTL1 AMPD3 AMPH AMT ANGEL1 ANKRD30A ANKRD45 ANKS1B ANO1 ANO4 ANXA13 ANXA4 AOAH AOPEP AP4S1 APBA1 APP ARAP1 ARHGAP24 ARHGAP26 ARHGAP28 ARHGEF28 ARHGEF3 ARID1A ARL10 ARNT2 ARSG ARSI ASH2L ASIC2 ASXL1 ATF7 ATF7-NPFF ATG5 ATP13A3 ATP1A2 ATP2C1 ATP6V0A1 ATP8A2 B3GNT5 B4GALNT2 B4GALNT3 B4GALT6 BANK1 BARX2 BASP1 BCAP29 BCAR3 BCAT1 BCKDHA BCKDHB BCL2A1 BCL2L1 BCL2L11 BCL6 BCR BFAR BICRA BICRAL BMP6 BMPER BNC2 BRAF BRD9 BRINP2 BSN C16orf95 C20orf141 C2orf42 C3orf52 CA10 CABLES1 CACNA1A CACNA1C CACNA1D CACNA1E CACNA1G CALCB CALCR CALN1 CAMTA1 CAPN7 CAPZA2 CARD16 CBFA2T3 CCBE1 CCDC12 CCDC192 CCDC30 CCDC85C CCM2 CCND3 CCNY CCSER2 CD160 CD247 CD9 CDC50A CDH1 CDH12 CDH13 CDH18 CDH22 CDH3 CDK15 CDK5RAP1 CDK6 CDKAL1 CENPE CEP295 CEP350 CEP68 CEP76 CERT1 CFAP58 CFB CFDP1 CHCHD3 CHCHD6 CHD1L CHD7 CHRNA1 CHRNA9 CHST3 CIB3 CIDEA CIROZ CLDN10 CLDN14 CLEC16A CLEC5A CLMB CLMN CLNS1A CLPB CLSTN1 CLTB CLYBL CMIP CMTM7 CMTM8 CNIH3 CNTN5 CNTNAP2 COBL COG5 COL13A1 COL15A1 COL17A1 COL19A1 COL23A1 COL24A1 COL27A1 COL6A5 COLEC12 COMMD2 COPS8 CORO2B CPA4 CPLX2 CPNE4 CPXM2 CRACR2A CREB3L2 CREB5 CRLF3 CSMD3 CTDSPL2 CTNNA2 CTXN3 CTXND2 CUBN CUL1 CUX2 CYB5R4 CYFIP1 CYGB CYP1B1 CYP3A43 CYSTM1 CYTH4 D2HGDH DAB1 DAGLB DAP DAW1 DCDC2 DCLK1 DCLK2 DDX10 DDX52 DENND2B DENND4C DGKG DGKI DHRS7 DIP2B DIS3L2 DISP1 DMGDH DNAH1 DNAH11 DNAH5 DNAJC1 DNM3 DOCK11 DOCK5 DOCK8 DOCK9 DOP1B DPF3 DPYSL3 DRC12 DRC9 DSC3 DSCAM DSE DSTYK DTNA DTWD1 DYNC1I1 DZIP1L EBF1 ECT2L EDAR EDC3 EDNRB EEA1 EEPD1 EFCAB5 EFL1 EFR3B EGFLAM EGLN1 EHMT1 EIF2B1 ELAVL2 ELAVL4 ELOVL5 EMCN EML4 EMP1 EMSY ENAH ENOX1 ENOX2 ENTREP2 EPAS1 EPB41L3 EPB41L4B EPCAM EPG5 EPS15L1 ERC2 ERMP1 EXOC4 EXT1 EYA1 FABP6 FAHD1 FAM120B FAM124A FAM135B FAM13A FAM168A FAM222A FAM47E FAM47E-STBD1 FAM9B FAT3 FBLN2 FCHSD2 FCRLA FGD6 FGF5 FGGY FHIT FHOD3 FIRRM FOCAD FOXO1 FOXP1 FREM2 FRK FRMD3 FRMD4A FRMD5 FRMD6 FRYL FSTL4 FUCA1 GAB2 GABBR2 GABRG3 GALM GALNT10 GALNT13 GALNT14 GALNT17 GALNT8 GAPVD1 GBF1 GCSAML GDAP1L1 GDPD4 GGA1 GGA2 GIGYF2 GINS3 GIPR GLDC GLIS3 GLP2R GLS GLS2 GM2A GMDS GNAL GNB1 GNG2 GNG4 GOLGA1 GPA33 GPATCH2 GPC5 GPC6 GPD2 GPN1 GPR107 GPR156 GPR157 GPR161 GPR183 GPRC5A GPX7 GREB1L GRID1 GRID2 GRIK1 GRIK4 GRK5 GRM8 GSAP GSDMA GSN GTF2F2 GTF2IRD1 HDAC4 HELZ2 HERC3 HHLA2 HIVEP2 HIVEP3 HJV HK2 HLCS HMGA2 HMOX2 HNF1B HOGA1 HOMER2 HPSE HPSE2 HSD17B13 HSP90AA1 HSPA5 HTR3A HUS1 IBTK IFI16 IFNGR2 IFT38 IFT88 IGDCC3 IGF1R IGF2R IGFBP7 IL15 IL18R1 IL1R1 IL1R2 IL31RA IL33R IL4R IL6ST IMPA2 INPP5B INPPL1 INSR INTS6 IQCJ-SCHIP1 IRAG1 IRAK2 ISM2 ITGA2 ITGA4 ITGA5 ITGB2 ITPR2 ITSN2 IYD JAML JARID2 JAZF1 KANSL3 KAT2B KCNAB1 KCND3 KCNE3 KCNE4 KCNIP1 KCNIP3 KCNK13 KCNK3 KCNMA1 KCNN3 KCNQ5 KCNT2 KCTD4 KDELR2 KIAA0040 KIAA0753 KIAA1217 KIF16B KIF19 KIF24 KIF3B KIF3C KIFC3 KIRREL3 KLF12 KLHL3 KLHL31 KLRD1 KRT31 KRT34 KRTAP4-6 KSR2 KYAT3 LAD1 LAMA2 LAMB1 LARP4 LDAF1 LDLRAD3 LEMD1 LEMD2 LETMD1 LGALS9C LHFPL2 LHFPL6 LIN28B LMNTD1 LMO7 LMTK2 LOC400499 LOXL2 LPIN1 LPO LPP LRBA LRIT1 LRMDA LRRC3C LRRC40 LRRC4C LRRC7 LRRC74A LRRC8C LSAMP LTBP1 LYPLA1 LYST LYVE1 M1AP MACC1 MACF1 MAEA MAGEE2 MAGI1 MAGI2 MAGI3 MAJIN MAML2 MAML3 MAN2A1 MANSC1 MAP1LC3B2 MAP3K13 MAP3K20 MAP3K5 MAP3K9 MAP4K4 MAP4K5 MAPKAP1 MAPKAPK3 MARCHF10 MARCHF3 MARCHF4 MAST2 MAST4 MB MBNL1 MBNL2 MCF2L2 MDGA2 ME3 MECP2 MED12L MED27 MEF2D MEGF10 MEGF11 METTL13 MFAP4 MGAM MGLL MIER1 MINDY4 MISFA MITF MKLN1 MLLT3 MLPH MLXIPL MME MMP25 MOB3B MORF4L1 MPPED2 MPZL1 MRPL13 MRPS33 MRTFB MSH6 MSI2 MSL2 MSN MSR1 MTAP MTERF1 MTHFD1L MTHFD2L MTMR10 MTMR2 MUC12 MUC13 MXD1 MXI1 MYBPH MYCBP2 MYEOV MYH11 MYH15 MYO16 MYO1D MYO5A MYO5B MYO7A MYOF MYRF MYRIP NADSYN1 NALCN NARS2 NAV1 NAV2 NBAS NCF2 NCKAP5 NCOA1 NCOA2 NDRG1 NDUFA12 NECTIN4 NEDD4 NEDD4L NEDD9 NELL1 NELL2 NFAT5 NFATC1 NFATC2 NFE2L2 NFIB NIBAN1 NINJ2 NIPBL NKAIN1 NKAIN2 NKD1 NLGN1 NLN NMRAL1 NOL10 NOP58 NPAS3 NPL NPR3 NPSR1 NR2E3 NR6A1 NRG1 NRG3 NRIP1 NRXN2 NRXN3 NT5E NUAK1 NUBP1 NUDT5 NUF2 NUP210 OCA2 OGFRL1 OLA1 OPA3 OPCML OPRM1 OR2C3 OR9Q1 OSBPL1A OSBPL3 OXR1 OXSR1 PAK1 PAK5 PALM2AKAP2 PARD3B PARN PARVA PATJ PC PCBP3 PCCA PCDH9 PCED1B PCNX4 PCSK6 PDCD1LG2 PDE4D PDP1 PDZRN4 PELI2 PEPD PEX7 PFDN1 PFKP PGF PGM3 PHACTR2 PHAF1 PHLDB2 PI4K2A PIGB PIK3CB PIK3CD PIK3R5 PITPNC1 PITPNM2 PKD1L1 PKD1L3 PKN1 PKP4 PLAAT3 PLAC1 PLCB1 PLCL1 PLCZ1 PLPP3 PLS1 PLXDC2 PNPLA1 POLE2 POLR3A POM121L2 POP1 POR POU2F2 POU6F2 PPARD PPARGC1B PPFIBP2 PPM1H PPP2R2A PPP4R4 PPP5C PRCD PRKAA2 PRKCA PRKCE PRKG1 PRKG2 PRKN PRLR PRMT8 PRPF6 PRPH2 PRSS3 PRSS41 PSD3 PSG11 PSMG2 PTCD2 PTCHD1 PTDSS1 PTGES PTGFR PTGR1 PTH2R PTK2 PTP4A1 PTPN2 PTPN3 PTPRM PTPRN2 PTPRO PTPRZ1 PXDN PXDNL PXN PXYLP1 PYM1 QKI QPCT R3HDM2 RAB10 RAB11FIP1 RAB11FIP4 RAB1A RAB2A RAB31 RAB7A RAB8B RABGAP1L RAD18 RAD51B RALY RANBP3L RAP1A RAPGEF5 RAPGEF6 RASA3 RASGEF1A RASGEF1B RASGRP3 RASSF3 RBBP8 RBFOX1 RBL2 RBM26 RBM6 RBMXL1 RCC1 RCN1 RCSD1 RELN RERE RESF1 REV1 RFT1 RFX3 RGS13 RGS3 RGS5 RGS7 RGS9 RHCE RHOA RIIAD1 RIN3 RIPOR3 RMI2 RNASE11 RNASET2 RNF121 RNF152 RNF214 RNF222 ROCK2 RORA RP1 RPH3A RPRD1B RPTOR RREB1 RSPRY1 RSRC1 RTKN2 RUNDC1 RUNX1 RUNX2 RYBP RYK RYR2 SACK1B SACS SAMD12 SAXO6 SBF2 SCAND3 SCD5 SCFD2 SCG5 SCNN1B SCNN1D SCUBE1 SDK1 SEL1L3 SEMA5A SEPTIN10 SEPTIN7 SERAC1 SERINC3 SERTAD2 SFXN5 SGCD SGCZ SGIP1 SH3KBP1 SH3PXD2B SH3RF1 SH3RF2 SH3TC2 SHANK2 SHC3 SHC4 SHE SHROOM3 SIAH2 SIK3 SIL1 SIPA1L2 SIPA1L3 SIRPB2 SKAP1 SKAP2 SKI SLAMF9 SLC24A3 SLC25A13 SLC26A7 SLC28A2 SLC2A9 SLC35D2 SLC35F3 SLC35F5 SLC35G1 SLC39A11 SLC44A5 SLC4A10 SLC6A17 SLC6A19 SLC6A5 SLC7A1 SLC8B1 SLC9A1 SLC9A7 SLC9A9 SLC9C1 SLCO5A1 SLIT1 SMAD6 SMARCD1 SMG7 SMYD1 SMYD3 SNAP47 SNCA SND1 SNORC SNTB1 SNX31 SNX4 SORCS2 SORCS3 SORL1 SOS1 SOX5 SP100 SPAG6 SPATA31G1 SPATA31H1 SPIDR SPIN1 SPINK6 SPMIP3 SPOCK1 SPON2 SPRED2 SPRYD3 SPRYD4 SQOR SRD5A2 SRPK2 SSPN SSUH2 ST7 ST7L STARD9 STAT4 STAU1 STK35 STK39 STMN4 STN1 STOM STON1 STON1-GTF2A1L STRA6 STRA8 STRIP1 STRIP2 STX8 STXBP1 STYXL2 SUCLG2 SULT1C3 SUSD1 SUSD6 SV2C SVOP SYBU SYCP2 SYNJ2 SYNPO2 SYNPR SYT6 SYT9 SYTL2 TACC2 TADA2A TAF1A TANGO6 TARS3 TASP1 TBC1D1 TBC1D14 TBC1D21 TBC1D4 TBC1D5 TBXAS1 TCEA1 TCF23 TCF4 TEC TEKT1 TENM3 TENM4 TESK2 TEX2 TGFB2 THAP6 THRA THSD4 TIA1 TIAM2 TLE1 TLN2 TMCC1 TMCO1 TMCO4 TMEM178B TMEM239 TMEM245 TMEM255B TMEM273 TMEM39B TMEM50B TMEM51 TMEM68 TMEM8B TMIGD3 TMOD4 TMPRSS11E TMTC1 TMTC3 TMTC4 TNC TNFAIP8 TNFRSF19 TOM1L2 TPD52 TRAF1 TRAPPC9 TRIM66 TRIO TRIP11 TRPV1 TSPAN3 TTC29 TTC33 TTC7A TTLL11 TTLL7 TTN TUFT1 TXLNB TXNL4B TXNRD3 UBAC2 UBASH3A UBASH3B UBQLN2 UGGT2 ULK1 UMAD1 UNC13C UPP1 UPP2 USP2 USP3 USP32 USP43 UTRN VDR VEPH1 VLDLR VOPP1 VPS35L VPS72 VSTM5 VWA3A VWCE VXN WDFY2 WDFY3 WDPCP WDR25 WDR47 WDR64 WFDC3 WLS WNT5B WSCD1 WWC1 WWTR1 XDH XRN2 XXYLT1 YPEL2 YWHAG YY1AP1 ZBTB38 ZBTB7C ZCCHC7 ZDHHC14 ZFAND3 ZNF169 ZNF195 ZNF215 ZNF217 ZNF229 ZNF254 ZNF385A ZNF385D ZNF407 ZNF445 ZNF483 ZNF536 ZNF608 ZNF710 ZNF782 ZNF862 ZNRF1 ZP4 ZPLD1 ZSCAN22 ZSWIM5
Column: 41416_2021_1499_MOESM5_ESM.xlsx-KYSE410-SC-GeneID
Caption: differential genes were altered in KYSE410-SCs or KYSE410-WCs, respectively (Fig. 4d and Supplementary Table **S3**)  Supplementary table S3

Genes (383): AAK1 ABCA12 ABCC5 ABHD2 ABLIM1 ACACA ACOT7 ACOXL ADAMTS3 ADAMTS6 ADCY9 ADGRV1 AIG1 AIMP2 AKAP6 ALDH1A1 ALDH6A1 AMOTL1 ANK3 ANKS1B ANO3 ANXA4 APOLD1 ARHGAP35 ARHGAP6 ARHGEF26 ARHGEF28 ARID2 ARRB2 ATAD2B ATF6 ATG7 ATP7A B3GNT5 BABAM2 BACH2 BANK1 BBOF1 BBOX1 BDNF BNC2 BRD4 CACNA2D3 CADM1 CADM2 CAP1 CARD11 CARD16 CCDC85C CCNY CD109 CDC42EP3 CDH1 CDH23 CDH26 CDH8 CDK6 CDKL4 CEMIP CFAP210 CFAP300 CFAP74 CHCHD3 CHRM3 CHSY3 CIB3 CLDN11 CLIP4 CLTCL1 CMTM8 CNKSR3 CNST COA1 COG5 COL10A1 COL4A6 COLGALT2 CORO2A CPEB2 CPEB3 CRADD CREB5 CRIPTO CRPPA CRYBG3 CSNK1A1 CSRNP3 CTNNA3 CTSC CTTN CUL2 CYGB CYSLTR2 DAG1 DCAF5 DDX47 DENND2C DENND5B DGLUCY DIAPH3 DIS3L2 DLEC1 DNAJC6 DOCK8 DPY30 EDC3 EDEM2 EEF2K EEIG1 EFR3A EGFR EGR2 EHF ELOVL6 EML6 EPM2A ESRRG EXOSC7 EXT1 EYA1 EYA4 FAM135A FAM174B FANCC FARP1 FAT3 FGF13 FNDC3B FOCAD FOXP2 FRMD4A FSCN1 FSIP1 FUT8 GAB2 GABPB1 GBF1 GBP5 GCLC GDPD4 GINS3 GLIS3 GLTP GPNMB GRID2 GRIP1 GRM7 HDAC9 HS6ST3 IFT122 IFT38 IFT88 IGF1 IGF1R IGFL4 IGSF11 ILDR2 INPP1 IQCM ITGA2 ITGA4 ITGB3 ITPRIP KANK1 KANK4 KCNIP1 KCNMB2 KIAA1549 KIF2A KLHL25 KPNA7 KRT13 LBH LCLAT1 LGR4 LIPH LMNTD1 LMO7 LPP LRRC2 LRRK1 LSAMP LUZP1 LUZP2 MAGI2 MANBAL MANSC1 MAP3K13 MAP7 MCF2L2 MECOM MED15 MEMO1 MFSD6 MGAT5 MORF4L1 MPPED2 MTAP MTHFD1 MTUS1 MYH14 MYRIP NAALADL2 NALF1 NAV3 NCALD NCOA1 NCS1 NDUFAF6 NEBL NEDD4L NEK7 NLN NOS1 NRG1 NRP2 NRXN1 NSG2 NSMCE2 NT5DC1 NUF2 OLFML1 OSBPL3 PAK1 PANX1 PARD3 PARM1 PBX1 PBX3 PCED1B PCSK1 PDE6A PHACTR2 PHEX PHF20 PHLDA1 PHLDB2 PIGR PITPNC1 PLA2G4E PLCB1 PLCXD2 PLD1 PLEKHM3 PLPP3 POLD3 PPP1R3A PPP2R5E PRB2 PRCD PRDM6 PRELID2 PRKCE PRKN PRPF38A PRRG4 PRSS23 PSD3 PTCD3 PTCHD1 PTPRC PTPRZ1 PUM1 PUM3 PYM1 QDPR R3HDM1 RAB3B RASA3 RBBP8 RBM20 RCAN1 RECK RFTN2 RGMB RGS5 RIOX2 RNASE11 RNF103-CHMP3 RPL37 RPS6KA2 RSL1D1 RUNX1 RUNX2 SAMD13 SAMD3 SBF2 SDK1 SEC14L1 SEC22A SEM1 SEMA3A SEMA4B SEMA7A SERPINA9 SETD4 SFMBT2 SFTPD SGCZ SGPP2 SH2D1A SHC4 SIK3 SLAIN2 SLC1A3 SLC22A23 SLC25A13 SLC27A6 SLC30A10 SLC35F3 SLC8A1 SLC9D1 SLCO3A1 SLF1 SLIT3 SMYD3 SNX24 SNX8 SOSTDC1 SP3 SPARCL1 SPAST SPATA16 SPATA17 SPSB1 SRBD1 ST3GAL3 ST8SIA6 STAG2 STEAP1B STIM1 STXBP6 SUGCT SUSD4 SUSD6 SYNDIG1 TAF1B TBC1D23 TCF4 TCIM TENM4 TEX13D THRB THSD4 THSD7B THUMPD2 TLK1 TLK2 TMC1 TMEM181 TMEM212 TOP6BL TP63 TPRG1 TRAM2 TRAPPC9 TRIM2 TRIP4 TRNP1 TRPC4 TSPAN14 TTC39B TTL TUT4 UBAP1 UBE2H UGT2A1 URB1 VAV1 VKORC1L1 VPS13D VPS39 VPS50 VSIR VWF WIPF1 XKR4 ZBED5 ZFHX3 ZFPM2 ZNF148 ZNF536 ZSWIM6
Column: 41416_2021_1499_MOESM5_ESM.xlsx-KYSE410-WC-GeneID
Caption: differential genes were altered in KYSE410-SCs or KYSE410-WCs, respectively (Fig. 4d and Supplementary Table **S3**)  Supplementary table S3

Paper: PMC8438052
